Gene lists read by software from the paper's tables and supplementary files (Rummagene). Names were converted to human gene symbols, whatever the organism studied; row order is not kept.

Genes (458): SMAD4, ADCY1, KMT2C, CAPN7, MAP4K3, DEPDC1B, HDAC3, SRGAP3, SMARCA1, COPS2, LIMA1, NTN4, TFDP2, ALK, RASGRP1, MEN1, FCRL4, MEF2C, CDKN1B, PIK3R1, HLF, ACACA, TET2, TFDP1, PLCG1, CNOT4, CCAR1, FANCI, PABPC1, LRPPRC, EIF4G1, EEF1A1, MED23, XRN1, RPSA2, JMY, FAS, MET, MAP4K1, ARHGEF2, NCOR2, ZFHX3, ZFP36L1, CLOCK, BLM, ATIC, SEC31A, FRG1, ACO1, EIF4A2, FXR1, LDHA, HSPA8, CEBPA, MFNG, CREBBP, NRAS, TJP2, RPL5, NOTCH2, DICER1, EPC1, CHD1L, PTPRU, RAC1, CTNNB1, MAP2K1, RBM5, U2AF1, ITGA9, DDX3X, ADGRL2, TAF1, EZH2, MLH1, RFC4, CHEK2, CUL2, POM121, ASPM, ROBO2, RBBP7, GNAS, NTRK2, BCLAF1, BMAL1, BAZ2B, CIITA, KRAS, MUC20, BCL11A, SMARCB1, DHX35, RASA1, ERBIN, IRF6, MSR1, RGS3, THRAP3, MGA, WNT5A, CYLD, EFTUD2, CASP1, NUP107, CNOT1, CDKN2A, MECOM, ZC3H11A, CRNKL1, RPL22, RTN4, SPTAN1, CTTN, HRAS, GPSM2, SIN3A, PSIP1, CAD, CTCF, CBFB, BRAF, ABL2, CUL1, VIM, CNOT3, MYC, KDR, RHOA, CHD4, EGFR, VHL, SOX17, CDK4, PPP6C, ARFGAP3, MAP3K11, PPP2R5A, BRCA2, APAF1, LAMA2, NUTM1, RUNX1, AGO3, PLXNA1, TRERF1, ARID1A, PER1, BPTF, USP6, CDC73, AXIN1, TBL1XR1, SHMT1, HLA-B, AMER1, PPP2R5C, ELF3, FAT1, AKAP9, MAX, PCDH18, HSP90AA1, ATF1, PBRM1, NCKAP1, IDH2, NFE2L2, WT1, FOXA1, INPPL1, PTGS1, ACVR1B, CLTC, AQR, STARD13, CYTH4, NOTCH1, GNA11, HNRNPDL, FAT2, ERCC2, YBX1, KEAP1, MLH3, NF1, RB1, CLASP2, PIP5K1A, STK11, STAG2, ATP6AP2, FOXP1, SOX9, F8, NUP98, CDK12, BMPR2, EPHA1, BNC2, DHX15, SMARCA4, FBXO11, ZMYM2, BAP1, ARID2, NDRG1, ANK3, GOLGA5, WASF3, ARID4A, GNAI1, FMR1, AXIN2, PCSK5, IDH1, MED12, ACAD8, MAP2K4, ASH1L, RHOT1, FOXA2, PRKCZ, PTPRF, EIF2AK3, GATA3, G3BP1, TJP1, STAG1, ARID4B, CCT5, NSD3, PLCB1, SOS2, EPHB2, SPOP, FGFR1, XPO1, EEF1B2, ASXL1, ARFGEF1, PABPC3, IRF7, FN1, ERBB2, SYNCRIP, MAP3K4, LNPEP, MYD88, EPHA2, TP53, PIK3C2B, TSC1, MYB, SVEP1, BRWD1, TRIP10, FBXW7, AKT1, ING1, PCBP1, PRPF8, SUZ12, SF3B1, MYH9, ELF1, FGFR2, RBM10, SETD2, SFPQ, PSMD11, NEDD4L, ZFP36L2, ATRX, PSMA6, CLSPN, KAT6B, PCSK6, ITSN1, RAD23B, PIK3CA, EIF1AX, MYH10, MTOR, ARHGAP29, TNPO1, CDC27, CDKN1A, FKBP5, PHF6, ATR, BCOR, CAST, IRS2, NCK1, RAD21, POLR2B, MAT2A, LCP1, FUS, RHEB, STIP1, TBX3, ACVR2A, EP300, ZNF750, PLXNB2, SETDB1, KDM6A, FIP1L1, KIT, RPGR, ZNF638, CASP8, KLF4, PAX5, CLCC1, TAOK2, LRP6, NR2F2, SOS1, MNDA, FAF1, AFF4, TNPO2, SMC1A, TP53BP1, MAP3K1, ACTG1, CUL3, DNMT3A, ACSL6, CEP290, NF2, NR4A2, TCF4, BRCA1, HGF, MGMT, ARHGAP35, ADAM10, ARFGAP1, TENT5C, MED17, CHD6, SF3A3, CHD3, PRKAR1A, AHCTF1, ACTG2, FUBP1, ARFGEF2, YBX3, CSNK1G3, DLG1, FGFR3, SMAD2, MRTFA, COL1A1, UPF3B, ERBB3, KDM5C, NCOR1, ARID5B, ELF4, AHR, NUP93, TOM1, MCM3, GPS2, HNF1A, NPM1, PTPN11, PPP2R1A, HDAC9, IREB2, ATM, PTCH1, KALRN, NFATC4, PSME3, WIPF1, CUX1, TGFBR2, MMP2, TCF12, KLF6, DDX5, ACTB, FLT3, IRF2, PIK3CB, WNK1, CHD9, ARAP3, KMT2A, CARM1, DHX9, MYCN, MAGI2, NAP1L1, SMO, CAT, TRIO, EPHA4, NSD1, CTNND1, CNTNAP1, EIF4G3, CSNK2A1, DIS3, MYH11, CRTC3, TCF7L2, PPM1D, ARID1B, TAOK1, RASA2, ZNF292, APC, SMURF2, NKX3-1, MCM8, ACSL3, AHNAK, PGR, HSP90AB1, B2M, GNG2, AFDN, ARHGAP26, MYH14, HLA-A, NCF2, SRGAP1, PTEN, INPP4A, SCAI, TXNIP, CCND1, CDH1, PRRX1, NSD2, CHD8, SPRR3, SYK, G3BP2, SEC24D, STK4, MED24, ARHGEF6, HCFC1, PIK3R3, CSDE1, MACF1, ZNF814, CIC, SH2B3
Column: pone.0243595.s019.tsv--geneHGNCsymbol; pone.0243595.s008.tsv--gene
Caption: Driver_TypeGene_database_IntOGen.tsv.(TSV)  Click here for additional data file

Genes (125): FBXW7, CYLD, STK11, VHL, JAK1, SF3B1, KDM5C, HNF1A, NOTCH1, SETD2, DNMT1, ALK, RNF43, NF2, GATA1, MPL, JAK3, CIC, FOXL2, GNAQ, CDC73, TSC1, CASP8, CRLF2, U2AF1, PHF6, MSH6, SMARCB1, CREBBP, ARID2, FGFR2, TP53, ATM, MEN1, NRAS, APC, TET2, ACVR1B, MET, GNAS, PDGFRA, PRDM1, EZH2, AXIN1, CBL, SMO, CEBPA, BCL2, KLF4, SMARCA4, PAX5, MYD88, MSH2, MED12, BAP1, MAP3K1, PIK3CA, CDH1, BCOR, IDH2, ERBB2, KRAS, FUBP1, CTNNB1, CARD11, SPOP, PTPN11, SMAD4, GATA3, B2M, H3C2, WT1, CDKN2A, IDH1, RET, PIK3R1, GNA11, H3-3A, BRCA2, EP300, PPP2R1A, GATA2, NPM1, ASXL1, FGFR3, HRAS, PTEN, SRSF2, KMT2C, STAG2, SOX9, TRAF7, JAK2, MLH1, PTCH1, DNMT3A, TNFAIP3, RB1, MAP2K1, ARID1A, FLT3, AMER1, RUNX1, PBRM1, ABL1, BRAF, KDM6A, NFE2L2, NOTCH2, AR, SMAD2, SETBP1, KMT2D, NCOR1, ARID1B, AKT1, ATRX, EGFR, KIT, CSF1R, BRCA1, SOCS1, DAXX, TSHR, NF1
Column: pone.0243595.s010.tsv--gene
Caption: Driver_TotalGene_database_Tokheim.tsv.(TSV)  Click here for additional data file

Genes (66): ERBB2, EZH2, CTNNB1, MYC, GNAQ, CDK4, RAD51C, PMS2, MUTYH, MLH1, IDH1, NF1, SDHB, GNAS, FGFR3, SF3B1, FGFR2, EGFR, CBL, DNMT3A, SMAD4, RB1, MSH6, HRAS, PIK3R1, ALK, ABL1, CSF3R, PIK3CA, VHL, ESR1, TGFBR2, GNA11, CDH1, NRAS, BRCA2, MSH2, STK11, RUNX1, SMO, BAX, RRAS2, ERBB3, IDH2, BARD1, APC, U2AF1, MAP2K1, GNAI2, MAP2K2, KRAS, PTPN11, TP53, CDKN2A, MTOR, KIT, MYD88, BRAF, BRCA1, PTEN, DICER1, FLT3, ERBB4, JAK2, ATM, AKT1
Column: pone.0243595.s011.tsv--gene
Caption: Driver_TotalSite_database_IntOGen.tsv.(TSV)  Click here for additional data file

Genes (715): LCK, RABEP1, MB21D2, ATIC, KLF4, FANCA, CRLF2, TSC1, DCAF12L2, PLAG1, RPL22, CD79A, MLLT10, POLD1, ZNF479, FLT3, ERCC3, ETNK1, PPFIBP1, DAXX, FANCE, SETD1B, USP8, ROS1, CBLC, CHCHD7, CASP3, MTOR, BUB1B, RECQL4, LEPROTL1, TFG, SLC34A2, CUL3, NUTM2B, STK11, KAT7, KDM5A, WRN, MAX, MDM4, CCNC, TET2, ARID1B, ETV6, P2RY8, LRIG3, SDHC, SEPTIN5, FOXO3, ELK4, N4BP2, CEP43, PTK6, CDKN2C, AKAP9, ARHGAP26, MNX1, FLNA, POLQ, NR4A3, PALB2, SSX2, NIN, DNM2, LARP4B, TRIM24, SMAD3, USP6, ZNF331, KLF6, SDHD, LSM14A, SND1, TAL2, PTPRB, EWSR1, TFPT, CRNKL1, CREBBP, NACA, CDK6, ERC1, BARD1, FGFR1, PTPRC, ACVR2A, ATF1, USP44, TNFRSF14, CEBPA, CYLD, SMARCA4, ACSL3, ALDH2, MSI2, CNBD1, ZFHX3, FAT1, CNTRL, SALL4, SOX2, IGL, MUTYH, RBM10, TCL1A, CDH11, RPN1, SPECC1, OMD, TFEB, LZTR1, PRKCB, PCBP1, PAX8, JAZF1, PDGFB, MITF, H3-3B, LMO1, BRAF, PIK3R1, DCTN1, ARHGAP5, WAS, NCOR2, BAX, SIRPA, TGFBR2, GATA2, SFRP4, BIRC3, CTNNB1, WDCP, TOP1, MAP2K1, MYO5A, IGH, DDX10, HOXC13, PDCD1LG2, FCRL4, COL3A1, RAP1GDS1, SKI, MYB, MUC16, ZNF429, RHOA, HNF1A, EIF3E, WT1, RUNX1T1, SMAD2, PHF6, NTRK3, PMS2, AKT3, SMAD4, BCL11B, PRKACA, CDH10, CD28, CDX2, KLK2, FHIT, NBN, DDIT3, NT5C2, SOCS1, KNSTRN, SDHAF2, HRAS, MLLT6, SNX29, BLM, CDKN2A, SMARCB1, TBL1XR1, TRRAP, PTPN11, FLI1, ACSL6, ITK, NFATC2, TAF15, FBLN2, BAZ1A, PDE4DIP, RBM15, CD274, ZCCHC8, NFIB, ARID2, H3-3A, FBXW7, ARAF, POU5F1, BCL9L, FAM47C, STAT3, CLTC, NOTCH2, ZBTB16, RANBP2, VAV1, MAP2K2, SGK1, IL2, TNFAIP3, RARA, FGFR3, HMGA1, AKT2, KDM5C, SS18, ASXL1, AKT1, HOXA9, PATZ1, NUMA1, IKBKB, NUTM2A, ERBB2, SEPTIN9, HIF1A, SMARCD1, ETV5, FBXO11, FAM131B, BRCA2, MGMT, CREB3L1, KIF5B, ARID1A, PSIP1, CCND1, SSX4, EPS15, FAS, MTCP1, NFE2L2, MUC4, SUZ12, KDM6A, GLI1, GNAS, LMO2, CSMD3, CDKN1B, CHIC2, EML4, CACNA1D, FOXL2, RALGDS, NRAS, SRC, CDH1, KTN1, XPA, KMT2A, CDK12, ROBO2, NUP214, EZH2, MET, ERBB3, RAF1, GATA1, SRGAP3, BMP5, MUC1, FAM135B, TBX3, KRAS, ETV4, FH, DCC, GRIN2A, FLT4, FOXP1, FOXO4, LMNA, MRTFA, GNA11, EED, FANCC, DICER1, LHFPL6, TAL1, CTNNA2, HOXA11, GPC5, LRP1B, ATM, IRS4, S100A7, PIM1, CDK4, SLC45A3, ECT2L, EIF1AX, POT1, ETV1, TFE3, SRSF2, NCOA2, APC, PTEN, PTPN13, NF2, KEAP1, CANT1, SS18L1, GMPS, ABL2, PER1, IDH1, TCF3, GRM3, ERG, RGS7, ERBB4, COX6C, MYOD1, MLF1, FUS, GOPC, RUNX1, ARHGEF10L, FKBP9, LPP, SRSF3, RFWD3, NPM1, CEP89, GAS7, EZR, NFKBIE, PAX7, EXT1, RB1, FOXR1, CBFA2T3, SHTN1, RPL5, TLX3, ELN, BTK, OLIG2, BIRC6, STAG1, MAML2, SDC4, MEN1, PPARG, BCL7A, CHEK2, TSC2, NSD3, RNF213, STAT5B, CSF1R, CASP9, PPP6C, CNOT3, PIK3CA, MPL, FGFR4, ARHGEF12, XPO1, ATP1A1, TNC, BCL2L12, BMPR1A, PWWP2A, PTPN6, BCL2, KAT6B, TPM4, STRN, RAC1, BCR, EXT2, TRB, ALK, FIP1L1, CRTC1, DEK, SMC1A, CNTNAP2, MAP2K4, KCNJ5, NF1, GPC3, PAX3, ACVR1, PIK3CB, PRF1, CLTCL1, CARS1, PPM1D, MAF, NRG1, NOTCH1, SUFU, GATA3, JAK2, MLLT1, CHD4, CCR4, FSTL3, PTPRK, HEY1, PRPF40B, FANCD2, PTPRT, CCNE1, PRCC, MLH1, EP300, CTNND2, IL21R, RSPO2, PLCG1, PCM1, PIERCE2, FCGR2B, LCP1, FGFR2, MYC, TMPRSS2, CBLB, HIP1, SBDS, FANCF, TCEA1, CCND2, BCL6, SET, SETBP1, PAX5, FANCG, NAB2, TEC, WWTR1, PDGFRA, NTHL1, POLG, HOXA13, TRIP11, EBF1, BRIP1, DNAJB1, IDH2, CAMTA1, CHD2, VHL, SF3B1, CREB1, TPM3, MSH2, CNBP, ZMYM2, XPC, BRD3, UBR5, ZMYM3, ARNT, HSP90AB1, TRA, MAP3K1, NSD1, HSP90AA1, ZEB1, MYCL, TRIM33, LYL1, CIC, ABL1, DNMT3A, FOXO1, TCF12, NUP98, RHOH, STAG2, RAD17, STAT6, TPR, PAFAH1B2, AFDN, FNBP1, ATR, BTG1, KIAA1549, PRDM1, PTCH1, MYD88, HLA-A, PRKAR1A, SMARCE1, CDH17, ASPSCR1, MYH9, SIX1, FUBP1, ACKR3, EIF4A2, RGPD3, POU2AF1, SEPTIN6, TCF7L2, DDR2, SIX2, TNFRSF17, ID3, SETD2, SDHA, ASXL2, BCLAF1, RMI2, PREX2, CD74, ELL, BCL9, LEF1, AR, REL, NBEA, NTRK1, IGK, KAT6A, CBFB, HMGA2, TSHR, SDHB, PRDM16, AFF1, PRRX1, ITGAV, MED12, SFPQ, SH3GL1, DDX3X, ERCC4, TET1, CTCF, HNRNPA2B1, BCOR, U2AF1, CASP8, CD209, BCL11A, CDC73, NCKIPSD, GOLGA5, MSN, CDKN1A, BRCA1, CCND3, SYK, MYCN, DROSHA, CIITA, NSD2, CCR7, PRDM2, IL6ST, HLF, HOXD11, LIFR, FEV, TRIM27, LASP1, MN1, IKZF1, CSF3R, CALR, KMT2D, TP53, FOXA1, DDX6, YWHAE, CHST11, MLLT3, HOXC11, WIF1, JUN, ATRX, MALT1, TFRC, ERCC2, A1CF, FAT4, CUX1, NFKB2, BAP1, AFF4, NKX2-1, CCNB1IP1, KMT2C, ZRSR2, ZNF521, BCL10, APOBEC3B, STIL, FEN1, KDSR, TRD, NDRG1, HOXD13, PICALM, DGCR8, KIT, QKI, SH2B3, DDX5, NCOA1, COL1A1, ISX, CRTC3, BRD4, ARHGEF10, H3C2, ESR1, RPL10, RAD21, SPOP, TLX1, MLLT11, TERT, HOOK3, IRF4, SSX1, AXIN2, CCDC6, AMER1, TP63, PBRM1, RAD51B, MYH11, EPHA7, GPHN, IGF2BP2, FAT3, EPHA3, AXIN1, CYP2C8, TMEM127, EGFR, FLCN, PBX1, PHOX2B, RSPO3, NUTM1, IL7R, PTPRD, ERCC5, CBL, ANK1, TRAF7, MAPK1, EPAS1, MDM2, WNK2, BCL3, COL2A1, ABI1, DDB2, PML, B2M, BCORL1, PDGFRB, AFF3, JAK1, FES, VTI1A, NONO, SMO, SPEN, THRAP3, CXCR4, CD79B, PPP2R1A, CPEB3, CTNND1, NCOA4, ZNRF3, NCOR1, POLE, MSH6, RET, CARD11, HERPUD1, KNL1, PMS1, JAK3, MAP3K13, ZNF384, TENT5C, MAFB, CYSLTR2, CLP1, ELF4, GNAQ, CLIP1, CREB3L2, ELF3, PABPC1, ATP2B3, RNF43, MECOM, KDR, SOX21, H4C9
Column: pone.0243595.s009.tsv--gene
Caption: Driver_TotalGene_database_CGC.tsv.(TSV)  Click here for additional data file

Genes (53): RAC1, RASA1, CDKN2A, FGFR3, PIK3R1, HRAS, KIT, AKT1, GNA11, KEAP1, FLT3, NRAS, VHL, MTOR, PIK3CA, SPOP, RB1, TGFBR2, CHEK2, RUNX1, CDH1, SMAD2, PPP2R1A, FBXW7, EP300, MET, SMAD4, CASP8, KRAS, GNAQ, RHOA, TP53, NOTCH1, PTPN11, SF3B1, ERBB4, FGFR2, DDX3X, DICER1, IDH1, ERBB2, RHEB, NFE2L2, ERBB3, IDH2, RRAS2, SETD2, BRAF, ZFP36L2, KMT2C, EGFR, MAP2K1, CTNNB1
Column: pone.0243595.s013.tsv--gene
Caption: Driver_TotalSite_database_Bailey.tsv.(TSV)  Click here for additional data file

Genes (129): PLCG2, EGFR, AKT2, ERBB3, CTNNB1, SPOP, XPO1, WHR1, SF3B1, MAP2K1, GNAS, TTK, STK33, H3-3A, MAPK1, MPL, ABCB1, RHEB, CREBBP, PIK3R1, JAK1, KIT, PPP6C, NEK8, FCGR2A, NRAS, FGFR1, KNSTRN, H3C11, IL7R, BTK, EPHA5, JAK3, CNOT9, MLH1, KRAS, GSTP1, HERC2, MTOR, RB1, CBL, SMAD4, BRAF, ABL1, HRAS, MYD88, TP53, MET, IDH1, ERCC2, CRLF2, EZH2, VHL, NT5C2, EPHB2, GNAQ, ALK, PPP2R1A, MAP2K2, JAK2, POLE, AKT1, DNMT3A, PDGFRA, PIK3R2, CSF1R, MED12, FBXW7, BCL2L12, ATM, FGFR4, ERBB2, SF3B2, DDR2, TSC2, FOXL2, ABCG2, AR, EP300, ACVR1, SETBP1, NOTCH1, PML, ESR1, ROS1, CDKN2A, GATA2, RAC1, MTHFR, ELOC, CHEK2, RXRA, NFE2L2, ERBB4, U2AF1, RAF1, PIK3CA, CRNKL1, CSF3R, SMO, NQO1, FGFR2, MYC, FCGR3A, IDH2, ARAF, MYCN, CDK4, MGMT, ATR, XRCC1, FLT3, PTPN11, SOS1, RET, TEK, STK11, APC, EPHA2, GNA11, PTEN, RHOA, ETS2, KDR, B2M, FGFR3, RUNX1, ROCK1, SRC
Column: pone.0243595.s012.tsv--gene
Caption: Driver_TotalSite_database_DoCM.tsv.(TSV)  Click here for additional data file

Genes (89): AHNAK, CDH1, ACTG1, BCLAF1, ATP6AP2, CDK4, STK11, ARID2, CASP8, PCDH18, ERBB2, SEC24D, SPOP, MED12, B2M, TRERF1, BLM, ZNF814, DIS3, KLF4, EGFR, NF1, MACF1, ARID1A, CHD6, PIK3CB, EZH2, ARHGAP26, DHX15, ATM, IDH1, ZNF638, NTN4, ARHGEF2, MED23, SF3B1, TOM1, FOXA1, NUTM1, FBXW7, HDAC9, MECOM, MAP3K11, NUP107, AFF4, FN1, KRAS, MAP2K1, KDM6A, AQR, ARID4B, PTEN, STAG2, PIK3CA, ACSL3, PLCB1, HRAS, U2AF1, ARHGAP29, CDKN2A, DDX3X, MAGI2, SMURF2, SYK, TP53, FOXP1, MAP3K1, PIK3R3, COL1A1, BMPR2, RAC1, ERBB3, MRTFA, CBFB, ASH1L, PPP6C, KDR, SPTAN1, FGFR3, SVEP1, BRAF, MAP2K4, NRAS, ANK3, NFE2L2, NOTCH2, ERCC2, CDKN1B, CTNNB1
Column: pone.0243595.s020.tsv--gene
Caption: Drivertype_RTCGA-IntOGen_temp_PreRank.tsv.(TSV)  Click here for additional data file

Paper: PMC8382180 (part 2 of 2)
